Paper: PMC7058667
Gene lists read by software from the paper's tables and supplementary files (Rummagene). Names were converted to human gene symbols, whatever the organism studied; row order is not kept.

Column: fgene-11-00112.nxml--Gene_name
Caption: compared to female, but EpCAM, CD24, CD13, and CK19 showed the opposite result ( **Table 2**)  Expression of HCSC markers in HCC based on patient's gender in UALCAN databaseMale (n = 245)CD90EpCAMCD133CD24CD13CD34SOX9ABCG2CD44ALDH1A1ALDH3A1CK19SOX12
Genes (12): CD24 SOX9 ALDH1A1 CD44 ANPEP CD34 SOX12 THY1 ABCG2 KRT19 ALDH3A1 PROM1

Column: Table_1.xlsx-Sheet1-Relationship_Between_14_HCSC_Markers_Expression_and_Immune_Infiltration_Level_in_HCC
Caption: cell infiltration levels in HCC, while others were decreased or had no relationship ( **Supplementary Table 1**)  Click here for additional data file
Genes (13): CD24 KRT19 CD34 SOX9 PROM1 ALDH1A1 ALDH3A1 THY1 CD44 ABCG2 SOX12 CD47 ANPEP
